Gene lists read by software from the paper's tables and supplementary files (Rummagene). Names were converted to human gene symbols, whatever the organism studied; row order is not kept.

Genes (49): CAND1 CTNNB1 ERG FOXL1 FOXO4 GABPA GABPB1 HNF1A HNF4A HOXA9 HTT IGHMBP2 KDM3A KLF15 MED13 MLXIPL MMP12 MYC MYCN NFKBIA NKX3-1 NR0B2 NR1H3 NR1H4 NR1I2 NR1I3 NRIP1 PML PPARA PPARGC1A PRDM4 PRMT5 PRRX1 SIRT6 SMYD1 SNAI1 SPDEF SREBF1 SREBF2 THRA TOP2B TP53 TSG101 WT1 XBP1 XRCC5 XRCC6 YAP1 ZBTB7B
Column: 12864_2021_8166_MOESM8_ESM.xlsx-Sheet1-Upstream_Regulator
Caption: standard mass spectrometry approaches as reported previously [27]. Overall, we were able to identify 2**8**  Additional file 8. Protein Networks: Enrichment analysis of proteins with p-value < 0.05

Genes (13): APOA1 ATG7 CLIP1 FABP1 GOT2 MET MITF PNPLA2 PPARA RAC1 RAP1GAP SORT1 TNFRSF11B
Column: 12864_2021_Article_8166.nxml--Gene_Symbol
Caption: genes with GWAS SNPs, including FABP1 (associated with NAFLD) in PPARA and HDAC1 networks; GOT**2**  Pathway and Network Genes and Proteins with GWAS SNPsAPOA1ATG7CLIP1FABP1GOT2METMITFPNPLA2PPARARAC1RAP1GAPSORT1TNFRSF11B

Genes (754): ABCB8 ABCD3 ABI3 ABRAXAS2 ACACA ACADM ACADSB ACAP2 ACBD5 ACSM2B ACTR1A ACVR1 ADAM8 ADAM9 ADAMTS10 ADGRE5 AGK AGO3 AHDC1 AIFM1 AK2 ALCAM ALDH16A1 ALG12 ALOX5AP ALPK2 ALPK3 ANAPC7 ANKRD44 ANXA4 AOC1 AP1G1 AP2M1 AP4M1 AP5S1 APBB1 APCDD1 APOA2 APOC2 APTX AR ARAP1 ARF3 ARF6 ARFGAP3 ARFIP2 ARHGAP12 ARHGAP21 ARHGAP24 ARHGEF15 ARHGEF39 ARL2 ARPC5 ARRDC3 ARSD ASRGL1 ATF5 ATF6 ATF7IP2 ATG16L1 ATG2B ATP2A2 ATP2B4 ATP6AP2 ATXN1 B4GALT5 B4GALT6 BAAT BAG3 BCL2L13 BCL2L2 BCL7B BEND7 BEST1 BHLHE40 BICC1 BLOC1S6 BLZF1 BMPR2 BTBD3 BTF3 BTNL8 C1GALT1 C1QC C2CD5 C3orf62 C6orf62 CABLES2 CACNA1D CACNA2D2 CACNB2 CAMTA1 CASP9 CBX3 CBX7 CCAR2 CCDC107 CCDC126 CCDC180 CCL16 CCND1 CCNL1 CCSAP CCT6A CD320 CD7 CD82 CD83 CD96 CDA CDC14A CDCA7L CDIP1 CDK19 CDKN1B CDKN2AIP CDS1 CEACAM1 CEP72 CHAMP1 CHMP2B CHMP3 CLCN6 CLDN2 CLDN7 CLIC4 CLSTN1 CLTB CLTC CMC4 CNBD2 CNBP CNPY3 COLEC10 COMT COPE COTL1 COX4I1 CPEB1 CPOX CPPED1 CPT2 CREB3L3 CREBRF CRELD1 CRTC3 CRYBG3 CSF1 CSGALNACT1 CSRP1 CST3 CSTPP1 CTDSPL CTSA CTSH CTU2 CXorf65 CYP7B1 CYSLTR2 DAAM2 DAB2IP DAGLA DAPK3 DAZAP1 DBN1 DBNDD2 DBT DCPH1 DCTN3 DCTPP1 DCUN1D1 DDR1 DDX11 DEF8 DEGS2 DERL1 DESI1 DESI2 DGCR2 DHPS DHX15 DHX37 DHX40 DICER1 DLG4 DNMT1 DOLPP1 DPAGT1 DPP8 DRC7 DSEL DTYMK DYNC1LI2 DYNLL2 DYRK1A ECE1 ECHDC1 EDN1 EFHD2 EFNB2 EGLN2 EGLN3 EIF2AK1 EIF4G3 ELAC1 ELOVL2 EMC3 EMC6 EMG1 ENHO ENPP5 ENTPD2 EPB41L1 EPB41L3 EPB41L5 EPC2 EPHA1 EPS15 ERG28 ERICH3 ESM1 ESR1 ETFA ETS1 EXOC3 EXOSC3 EXOSC5 F10 F9 FAAP24 FABP1 FAH FAM107B FAM222B FAM234A FAM3A FBLIM1 FBXO34 FBXO46 FCER2 FEZ2 FGF7 FGFR1 FGFRL1 FKBP2 FNDC3B FNTA FOXK1 FOXM1 FOXP3 FRYL FRZB FTHL17 FURIN FXR1 FZD4 G0S2 G3BP2 GADD45A GADD45G GALNT1 GAPDH GAREM1 GATA6 GCNT2 GDA GET3 GIGYF1 GINS3 GINS4 GJA1 GLIS2 GLOD4 GLYATL1 GNA14 GNAO1 GOLGA1 GOLT1A GOLT1B GPATCH8 GPN2 GPNMB GPX1 GRAP GSKIP GUCD1 GZMB GZMK HBP1 HCN3 HDDC2 HDIP1 HECTD3 HELZ HEMK1 HERC2 HEXIM2 HHEX HIP1R HIRIP3 HIVEP2 HIVEP3 HMGN1 HNF1A HNRNPC HOXA3 HSDL2 HSPA5 HSPH1 IDH3G IFI35 IGBP1 IGFBP1 IL10RB IL27RA IMPDH1 INCA1 ING5 INHBB INPP5E INSR IPO8 IQCE ITGA9 ITSN1 IVD IYD JARID2 JDP2 JPT1 KALRN KBTBD8 KCNJ15 KDM4B KDM6B KDSR KLHL13 KLHL20 KLKB1 KLRB1 LDAF1 LDLR LHPP LILRB4 LIPA LIPI LONRF1 LRIG1 LRRC31 LRRK2 LURAP1L LYRM4 LYSMD2 LYSMD3 MAB21L4 MAFB MAGT1 MAP1LC3A MAP3K13 MARK2 MAVS MBNL1 MBP MCRIP1 MDM4 MED7 MEIS1 MEN1 MEOX2 MET METAP1 MFNG MICAL3 MIGA1 MIGA2 MINDY3 MKNK2 MMD MMP15 MRM3 MRPL28 MRPL30 MRPL50 MRPS18B MRPS27 MSANTD2 MTMR10 MTRFR MTURN MXD1 MYH7B MYO15A MYO1B N4BP2L1 NAA40 NARS2 NCDN NCKIPSD NCLN NDUFA12 NDUFA2 NEU3 NFATC2IP NFIC NHEJ1 NHSL3 NLK NME1 NME4 NPEPL1 NPEPPS NPNT NR1I2 NR1I3 NRBF2 NRG2 NRN1 NRP1 NSG1 NTPCR NUP98 OGDH OSBPL11 OSMR P2RX4 P2RX6 PAAF1 PABIR1 PAK4 PAN3 PBDC1 PBLD PBX3 PBXIP1 PCBP4 PCGF1 PCNX1 PCSK4 PDIA3 PDIA4 PDS5A PDXP PDZD4 PEA15 PEBP1 PER2 PFKFB1 PFN1 PHAF1 PHAX PHF14 PHF20 PIGA PIGS PITPNM1 PKD1L2 PLCG1 PLEKHF1 PLPPR1 PLSCR4 PMEPA1 PMM1 PNPLA6 PNRC2 PODXL POLE4 POMGNT1 PPARG PPFIBP2 PPIA PPM1D PPM1F PPP1R10 PPP1R18 PPP1R2 PPP6C PPP6R1 PRADC1 PREB PREX1 PRIM2 PRKCZ PROSER2 PRSS8 PRXL2A PSMD7 PSME3 PTCD3 PTEN PTGER3 PTGER4 PTK2 PTPN12 PTPRA PTPRH PXYLP1 QKI R3HDM2 RAB31 RAB34 RAB3IL1 RAC2 RAD21 RAD9A RALGAPA1 RANBP1 RAP2C RASD2 RBBP7 RBM25 RBM47 RBM6 RBP7 RCAN2 RCCD1 RCSD1 RETREG2 RGS10 RGS16 RILPL1 RNF111 RNF144B RNF146 RNF166 RNF168 RNF34 RNF38 RPAIN RPL14 RPN2 RPP30 RPS21 RPS6KA5 RPS6KB2 RPUSD3 RRAGD RRM2B RRP36 RTCA RTN4IP1 RUBCNL S100A1 S1PR1 SACK1F SAE1 SAMTOR SAYSD1 SBF2 SCAP SCD SCN1B SEC13 SEC23B SEC24C SEC24D SECISBP2L SELENOT SERPINH1 SERTAD1 SESN2 SESTD1 SH2D3C SH3D19 SH3GL1 SH3GLB2 SH3TC1 SHB SHLD2 SHMT2 SHOC2 SHQ1 SIRT1 SIRT4 SLC10A4 SLC12A7 SLC24A3 SLC25A22 SLC25A23 SLC25A32 SLC25A33 SLC25A45 SLC25A6 SLC2A1 SLC35D2 SLC39A5 SLC43A2 SLC46A1 SLC52A2 SLC66A1 SLC6A6 SLC7A8 SMAD4 SMIM12 SMOC1 SNAI3 SNX1 SNX5 SOHLH2 SOS2 SPART SPATA33 SPCS2 SRRM1 SRSF11 SRSF2 SRSF7 SSB SSNA1 SSR3 ST3GAL1 ST3GAL3 ST3GAL4 STARD7 STK11IP STK32B STKLD1 STMN1 STX16 STX3 STXBP1 SULF1 SUN1 SWI5 SYBU SYDE2 SZRD1 TADA1 TARBP2 TARS3 TASL TBKBP1 TCERG1 TENT2 TENT4B TEP1 TES TFB1M TFPI TFRC TGM2 THUMPD2 TLCD5 TLE2 TM7SF2 TMEM165 TMEM170A TMEM208 TMEM42 TMEM54 TMPRSS6 TNFSF13B TNIP1 TNK1 TNK2 TNPO1 TNS2 TPT1 TRAK2 TRERF1 TRIB1 TRIM4 TRIP4 TSFM TSPAN15 TSPAN6 TTC32 TWNK TXN2 TXNL4B UAP1L1 UBAP2 UBC UBE2D4 UBE2I UBE2L6 UBL3 UBL4A UCK1 UROC1 USP10 USP13 USPL1 UXT VAMP5 VASH1 VKORC1 VMA22 VNN2 VPS26A VPS33B VPS37A VPS51 WAS WASHC3 WDCP WDR20 WDR47 WFS1 YIPF5 YKT6 YPEL3 ZBTB4 ZBTB7A ZC3H7B ZDHHC8 ZFAND2B ZFAND6 ZFP2 ZFP30 ZFP36L1 ZFP91 ZFPM2 ZFYVE27 ZIK1 ZKSCAN1 ZNF181 ZNF182 ZNF195 ZNF202 ZNF214 ZNF226 ZNF256 ZNF28 ZNF282 ZNF284 ZNF3 ZNF300 ZNF33A ZNF366 ZNF385B ZNF395 ZNF419 ZNF426 ZNF442 ZNF468 ZNF470 ZNF487 ZNF528 ZNF547 ZNF551 ZNF559 ZNF564 ZNF582 ZNF615 ZNF622 ZNF688 ZNF74 ZNF778 ZNF780A ZNF780B ZNF789 ZNF823 ZNF83 ZNRD2
Column: 12864_2021_8166_MOESM18_ESM.xlsx-Sheet1-Official_Gene_Symbol
Caption: included 17 differentially expressed miRNAs and 758 differentially abundant genes or proteins (Additional file **18**)  Additional file 18. Gene-Protein with miRNA pairs: miRNA pairing with target genes and proteins either highly predicted or experimentally validated for differentially expressed miRNAs, genes and proteins for HFr versus CON (p-value < 0.05)

Genes (88): ARHGAP35 ATOX1 BACH1 CAND1 CAVIN1 CDKN2A CIDEC CLOCK CREB1 CTBP1 CXXC5 E2F1 E2F5 ESR1 ESR2 ETV5 FOXL1 FOXM1 FOXO1 FOXO3 GABPA GATA1 GMNN HDAC1 HDAC2 HDAC6 HIF1A HINT1 HLX HMGA1 HNF1A HNF4A IGHMBP2 IRF2BP1 KDM1A KDM3A KDM5A KLF15 KLF4 LCOR MAPK8IP1 MITF MLXIPL MMP12 MNX1 MYBL2 MYC MYCL MYCN MYRF NFKBIA NR1H4 NR4A1 NRIP1 OGG1 PCBP2 PIAS4 PML POLDIP2 PPARA PPARD PPARGC1A PRDM4 RB1 RBL1 RBL2 RXRG SIPA1 SMARCA2 SNAI1 SOX1 SOX3 SP1 SREBF1 SREBF2 SRF TCF3 TFAM THOC1 THRA TOP2B TP53 TP63 TP73 WT1 XBP1 YAP1 ZNF667
Column: 12864_2021_8166_MOESM5_ESM.xlsx-Sheet1-Upstream_Regulator; 12864_2021_8166_MOESM14_ESM.xlsx-Sheet1-Upstream_Regulator
Caption: expressed between liver samples from animals fed HFr and chow diets (unadjusted p < 0.0**5**)  Additional file 5. Gene Networks: Enrichment analysis of genes with p-value < 0.05

Genes (235): AADAC ABAT ACO1 ACOX2 ACSM1 ACSM2B ACTN1 ACTN4 AGL AIMP2 AK3 AKR1A1 ALDH1A1 ALDH1A3 ALDH1B1 ALDH1L1 ALDH2 ALDH6A1 ALDH8A1 AMPD2 ANXA2 AP2B1 APOB ARCN1 ARF6 ASPH ATL3 ATP5PD BGN BHMT BLMH CAND1 CAT CCT2 CCT5 CCT6A CEPT1 CHPT1 CLTC CMPK1 CNDP2 COL1A2 COMT COX4I1 CPNE1 CSE1L CSTB CTNNA1 CTNNB1 CTSA CTSC CUL1 CYB5A CYP2B6 CYP2E1 DCN DCTN1 DDX3X DERL1 DHX9 DIAPH1 DMGDH DNPEP DPM1 DPYSL2 ECHDC2 EEF2 EFHD2 EIF3M EML4 ENPP1 ENTPD5 EPHX2 ERAP1 EXOC2 EZR FASN FGGY FH FKBP2 FLNB FN1 FNDC3A FSCN1 GALK2 GANAB GBE1 GCLC GLUD1 GNAI2 GOT2 GPAM GPHN GPI GSN GSR GSTA1 GSTA2 GSTM4 GSTP1 HACD2 HAO1 HINT1 HIP1R HMGB2 HMSD HNRNPK HRG HSD17B13 HSP90AA1 HSP90AB1 HSPA1A HSPA4 HSPA9 HSPD1 IDH2 IDI1 IQGAP1 IQGAP2 ITGB2 ITIH2 KIF5B KPNA1 KPNB1 KRT18 KRT19 KTN1 LAP3 LCP1 LGMN LMNA LRPPRC LSS LTA4H LTN1 MAT1A MAT2A MAT2B MCCC1 MCCC2 MIF MMAB MSRA MTHFD1 MYL12B MYL6B MYO18A MYO1D NADK2 NDUFA5 NDUFB4 NDUFV2 NME1 NMRAL1 NMRK1 NSDHL NUCLEOLIN NUDT16 OAS3 OCIAD1 OGN OSTF1 PAFAH1B2 PCBP1 PCCA PCCB PCK1 PCMT1 PCYOX1 PDCD6IP PEDS1-UBE2V1 PFAS PGM1 PGM2 PKLR PLS1 PMM2 PON2 PPIF PPIL3 PPP2R1A PPP4R3A PRDX3 PREP PRKDC PRPF8 PRTFDC1 PSMA2 PSMA5 PSMB2 PSMC1 PSMD1 PSMD2 PSMD7 PYGL PYGM RAB11B RDX ROCK2 RPS14 SACM1L SAR1B SEC24A SEC24B SEC31A SERPINA1 SERPINA3 SF3B1 SLC22A7 SLC25A13 SLC38A3 SNX3 STAB1 STAT1 SUCLG2 TIMM8A TKFC TM9SF2 TMEM256 TTPA TUBA4A TXNDC5 TXNL1 TXNRD2 UBA1 UBA6 UBA7 UBE2M UGDH UGT2B4 USP9X VAPA VIM XPO1 YIPF5
Column: 12864_2021_8166_MOESM9_ESM.xlsx-Sheet1-All_expressed_genes_and_proteins
Caption: abundance in livers from HFr-fed animals compared to chow-fed animals (Fig. 3, Additional file **9**)  Additional file 9. Common Genes and Proteins: List of common genes and proteins from Venney merge for all genes and proteins passing quality filters and for all differentially expressed genes and proteins

Genes (293): AACS AASS ABCB1 ABCB11 ABCC6 ABCD3 ACAA1 ACAA2 ACAD8 ACAD9 ACADM ACADVL ACAT1 ACOX1 ACSL1 ACSL5 ACTR3 ADK ADSL AGXT2 AHCY AK2 ALAD ALG5 ALPK3 AOC1 ARF5 ARHGDIA ARHGDIB ASGR1 ASL ASPDH ATP1A1 ATP2A2 ATP5F1C ATP5F1E ATP5MJ ATP6V1B2 BBOX1 BCO2 BDH1 BSG BTF3 C1QBP C6 C9 CACYBP CAPZB CBR4 CCT7 CD209 CDC37 CDC42 CES1 CGN CISD3 CLIC1 CLPTM1 CLTCL1 CLUH COPA COPB2 CORO1B COXFA4 CPT1A CPT2 CRYM CRYZ CST3 CTH CTSD CTSZ CYB5R1 CYFIP1 CYP4F11 D2HGDH DAD1 DBT DDB1 DDC DDOST DDX17 DECR2 DHCR7 DHRS1 DHRS7B DLD DLST DNAH17 DPM3 DPP4 DSP DYNC1H1 EBP ECH1 ECHDC3 EEF1D EEF1G EIF3B EIF4A2 EIF5A ELAVL1 ERLIN2 ERP29 ETFA ETFB ETFDH FAM162A FAU FBP1 FDX1 GALK1 GATM GCDH GGCX GIMAP4 GK GLOD4 GLYAT GNB2 GNMT GOT1 GPD1 GPT GSTO1 GSTZ1 GYS2 HAAO HACL1 HACL2 HADH HADHB HDHD3 HM13 HNRNPA2B1 HNRNPC HOGA1 HPRT1 HSD17B10 HSD17B12 HSD17B2 HSD17B4 HSD17B8 HSDL2 IMMT KRT7 LAMP1 LDHB LETM1 LHPP LLGL2 LMAN2 LPCAT3 LRP1 LTF MAN2A1 MAOB MDH2 MGST2 MGST3 MLEC MPC2 MPST MRC1 MRPS24 MRPS34 MT-CO2 MT-CYB MYBBP1A MYH14 MYO1C NAGA NANS NAT2 NDRG2 NDUFA13 NDUFA9 NDUFB10 NDUFB11 NDUFB8 NDUFS7 NDUFS8 NIPSNAP1 NIPSNAP3A OCIAD2 OPLAH PBLD PEX11B PFKL PGD PHB1 PHGDH PHKA2 PIPOX PLEC PON3 PPL PRDX2 PRDX4 PRDX6 PRKCSH PRODH2 PSMA6 PSMC5 PSME1 PTGR3 PXMP2 QDPR RAB1B RAB5C RAC1 RACK1 RAD23B RBP5 RCC1 RPL10A RPL14 RPL15 RPL18A RPL19 RPL23A RPL28 RPL29 RPL30 RPL32 RPL36A RPL8 RPLP0 RPS11 RPS13 RPS15 RPS16 RPS2 RPS20 RPS23 RPS24 RPS29 RPS3 RPS5 RPS6 SC5D SDC1 SDSL SEC13 SEC14L2 SEC61A1 SEC61B SLC10A1 SLC22A1 SLC25A10 SLC25A15 SLC25A18 SLC25A3 SLC25A4 SLC27A2 SLC37A4 SPRYD4 SRPRA SSR1 STARD10 STAT3 STT3A STT3B SUCLG1 SYVN1 TAP1 TECR THOP1 TLN2 TM7SF2 TMED10 TMED9 TMEM254 TPM1 TPM3 TRA2B TRAM1 TST TTC36 TUFM UBR4 UPF1 UQCR10 UQCRC2 UQCRFS1 UQCRQ UTRN VAPB VAT1 VDAC3 VKORC1 XDH XYLB
Column: 12864_2021_8166_MOESM9_ESM.xlsx-Sheet1-Unnamed_1

Genes (23): AARS1 ACTA1 ATP6V1E1 C2 C4B CARS1 COTL1 COX6A1 EIF3C ELOC EPRS1 HACD3 HNRNPUL2 IARS1 LARS1 MACROH2A1 MARS1 MMUT NAXD RARS1 TARS1 VARS1 VCL
Column: 12864_2021_8166_MOESM9_ESM.xlsx-Sheet1-Unnamed_4

Genes (35): ATP5MC2 CFL2 COPZ1 CYP2C19 CYP2D6 CYP3A7 CYP4F3 DARS1 EIF3J H1-0 H1-10 H1-2 H2AJ H2BC5 MAGT1 MSH5 MTARC2 NAXE NSF PA2G4 PGAM4 PITPNB PRXL2A QARS1 RAB5A RAP1B RPL9 RPS3A RPS4X RPSA SCO1 SLC35D1 SPTB STOM YWHAZ
Column: 12864_2021_8166_MOESM9_ESM.xlsx-Sheet1-Unnamed_5

Genes (180): ABCB8 ABCC5 ABCD3 ACOT4 ADPRH AIRIM AKIRIN2 ALG12 AP1M1 ARHGAP22 ARHGEF39 ARHGEF5 ATP2A1 ATP6V0B B4GALT3 B4GALT7 BAX BID BMPER C14orf93 CADPS2 CALR CAPNS1 CBX4 CCDC141 CCHCR1 CD5 CD99 CDC20 CDK2AP2 CEACAM1 CELF6 CENPB CIAO1 CIITA CLEC3B CMTR2 COQ2 CREB3L3 CTDSP2 CTSS CYTH4 DAGLB DAPK1 DCPS DEFB1 DENND1C DLST EHHADH ENTPD8 ENTR1 ESRRA F2 FABP1 FAM234A FGFRL1 FKBP15 FOXM1 FOXRED1 GALNT2 GIMAP6 GINM1 GPR137 GRAP2 GZMA HACD1 HCFC1R1 HJV HMBS HMGCS2 HSD17B1 HSDL2 ICE1 IFT43 IFT52 IGFLR1 INO80B IQSEC1 ITGAX KDR KIFC1 KIFC3 LAMTOR4 LCAT LIG3 LPAR6 LRPAP1 LRRC24 LRRC31 LRRC66 LYPLA2 LYRM1 MAGED1 MAP7D2 MAPKAPK2 MCM5 MEGF8 MELTF MMD MRPL53 MST1 MXD4 NBEAL2 NCAPD3 NFRKB NIF3L1 NMRK2 NOL8 NOS1AP NUCB2 OCIAD2 P2RX6 P4HA2 PAFAH1B3 PALMD PDIA6 PDK4 PDZK1 PIEZO2 PKP4 PLEKHJ1 PLIN5 PLXNB1 PNPLA2 POC1A POLD1 POLD2 POLR3H PPFIBP2 PPIP5K1 PPM1F PPP1R14B PRR11 PUF60 PYM1 RCCD1 RGS7 RPN1 SCG3 SDF2L1 SIRT2 SLBP SLC25A20 SLC25A4 SLCO2B1 SMAGP SORT1 SPATA18 SPRTN STOML1 STX3 STYXL1 SWI5 TACC3 TBC1D16 TBC1D25 TCAF2 TCN2 TFR2 TMEM218 TMEM42 TMEM94 TNFRSF11B TRABD TRIM28 TSR3 TUBA8 UBE2S UQCRQ USP35 USP4 WDR83 XKR8 ZBTB49 ZNF2 ZNF549 ZNF607 ZNF658 ZNF671 ZNF875
Column: 12864_2021_8166_MOESM9_ESM.xlsx-Sheet1-Differentially_expressed_genes_and_proteins

Genes (185): AARS1 ACTN2 ADAMTS1 ADAMTS2 ADGRA3 ADGRL2 ADH4 AKAP7 AKR1D1 ALDH1A1 ARHGEF28 ARHGEF37 ARL2 ASPA ATG7 ATP6V0A2 AZGP1 BAZ2B BCKDHB BCOR BLMH BMPR1A BRWD3 C1GALT1 CAAP1 CAV1 CCDC127 CCPG1 CDC123 CDC42SE2 CDK19 CEP164 CEP350 CEP76 CETN3 CFAP91 CHMP3 CILK1 CIRBP CLIP1 CNDP1 COPG2 COX14 COXFA4L3 CPE CPPED1 CRACDL CTDSPL CUX1 DAAM1 DCP1B DDX31 DDX3X DENND6A DIPK1B DNM1L DNTTIP1 DOCK9 DUSP10 DYNC1LI2 DYNC2LI1 ELP6 EPB41L5 ERBB3 ESD FAM107A FASTKD2 FBXW11 FSAF1 GCFC2 GFM1 GNAI1 GOT2 GRIK5 HEATR1 HNRNPDL HNRNPH2 HNRNPLL HS3ST3B1 IFT81 IL15 INAVA IPO7 IQGAP2 IRAG1 KCNQ5 KIAA1143 KLHL20 KLHL30 L3MBTL4 LGALS2 LMBR1 LRP2BP MACO1 MCAM MCCC2 MED30 MET MICU2 MS4A8 MTFR1 MUC1 NAA40 NADK2 NEK3 NFX1 NIBAN1 NSL1 NUDT21 ORC2 PAFAH1B1 PAK1IP1 PCSK6 PDE6C PHLDB2 PIGF PLEKHG6 PMEL PSAT1 PSMD7 RABL3 RAP1GAP RAPGEF6 RB1 RGN RIC1 RMC1 RNF13 RNF8 RP2 RRP15 RSU1 RUFY3 SCML2 SDE2 SEMA3G SEPSECS SGPP1 SIPA1L1 SKI SLC25A32 SLC27A5 SLC6A16 SLC7A10 SLC7A9 SLMAP SLPI SNU13 SORD SPTLC1 SRFBP1 STARD5 SVEP1 TAGLN TBCE TBL3 TCEAL1 TEX14 TFPI THUMPD1 TMA16 TMED6 TMEM18 TMEM62 TNRC6C TRIM16 TTC23 TTPA TWSG1 TXNRD3 UBL3 UEVLD UQCC5 VIRMA WDR1 WDR19 WDR70 ZDHHC2 ZFAND5 ZFYVE27 ZNF251 ZNF425 ZNF451 ZNF615 ZXDC
Column: 12864_2021_8166_MOESM9_ESM.xlsx-Sheet1-Unnamed_8

Genes (53): ACTN1 AHSG APOA1 ARPC5 C2 CEPT1 CHMP6 COTL1 CUTA EFHD2 EIF2B3 ELOC EML4 EXOC2 FAHD1 FASN FGGY GALK2 GLRX3 GSN HMGB2 HMGCS1 HNRNPH3 ITGB2 KIF5B KPNA1 LTN1 MDP1 NBAS NME1 OSTF1 PAPSS2 PDCD6 PHPT1 PMM2 PPIL3 PSAP PSMD10 PYGM RUVBL2 SEC24B SEC24C SNX1 SRSF4 SUOX THNSL1 TIMM8A TXNRD2 UBA1 UBE2M USP5 VASP VPS35
Column: 12864_2021_8166_MOESM9_ESM.xlsx-Sheet1-Unnamed_9

Genes (61): AACS ALG5 APCS ATG3 AUH BBOX1 BCAP31 CBR4 CD209 CD9 CTSZ DHRS7B DNAH17 EIF3J ELMOD2 GGCT H3-3B HNMT HOGA1 HSD17B11 HSD17B14 ITPA LLGL2 MGST2 MLEC MRPS24 MSH5 MSMO1 MTARC2 MTCH1 NAGA NANS NDUFB11 NDUFB8 NMT1 PA2G4 PEX11B PITPNB PSMB7 PTGR3 PTRH2 RAB2A RAC1 RAP1B RDH16 RPL26 RPL27 RPL27A RPS11 RPS24 SDC1 SLC25A11 SLC25A15 SLC25A3 STT3B TAP1 TM7SF2 TMEM254 TMT1B TNC TRA2B
Column: 12864_2021_8166_MOESM9_ESM.xlsx-Sheet1-Unnamed_10

Genes (51): ABCC5 ADGRL2 ADH4 APOA1 ATG7 ATP2A1 CCDC141 CDC123 CDC42SE2 CLIP1 CTSS DAAM1 DAGLB DHRS7B DNAH17 ELOC ERBB3 FABP1 FAM234A FGGY GALNT2 GOT2 H3-3B HEATR1 IRAG1 KPNA1 LCAT LRPAP1 MED30 MET NAA40 NMT1 PCSK6 PITPNB PNPLA2 RAB2A RAC1 RAP1GAP RPL27A SGPP1 SIPA1L1 SLCO1B1 SORT1 SPATA18 TBCE TCN2 TEX14 TFPI TMEM18 TNFRSF11B WDR70
Column: 12864_2021_8166_MOESM19_ESM.xlsx-Sheet1-Gene_Symbol; 12864_2021_8166_MOESM19_ESM.xlsx-Sheet1-REPORTED_GENE_S
Caption: single nucleotide polymorphism (SNP) associated with one or more NASH/NAFLD related trait(s) (Additional file **19**)  Additional file 19. Differentially Expressed Gene and Protein: List of GWAS hits of differentially expressed genes and proteins for HFr versus CON

Genes (41): ADGRL2 ATG7 ATP2A1 CDC123 CDC42SE2 CELSR2 CLIP1 CTSS DAAM1 DAGLB DNAH17 DOK7 ELOC ERBB3 FAM234A FGGY GALNT2 GOT2 H3-3B HDAC9 HEATR1 IRAG1 KPNA1 LCAT MED30 MET NAA40 NMT1 PCSK6 RAB2A RAC1 RAP1GAP RGS12 SIPA1L1 SLCO1B1 SYNE2 TCN2 TNFRSF11B TRIM66 WDR70 ZPR1
Column: 12864_2021_8166_MOESM19_ESM.xlsx-Sheet1-SNP_GENE_IDS

Genes (18): ASS1 ATXN1 CS EGFR FAT1 GHRH GLS HADH IL37 NDP NT5C2 RPTOR SIRT6 SLC1A2 SLC22A6 SLC5A3 TMEFF2 ZC3H10
Column: 12864_2021_8166_MOESM12_ESM.xlsx-Sheet1-Upstream_Regulator
Caption: found with a predicted activation state and p-value < 0.05 (Fig. 2, Additional file **12**)  Additional file 12. Metabolite Networks: Enrichment analysis of metabolites with p-value & 0.05

Genes (5): HDAC1 KLF15 MITF PPARA XBP1
Column: 12864_2021_8166_MOESM4_ESM.xlsx-Sheet1-Unnamed_0
Caption: analyses on all samples. We identified 10,688 transcripts that passed quality filters. Of these, **4**  Additional file 4. Network Summary for genes, proteins, metabolites, combined genes and proteins, combined genes, proteins, and metabolites, and combined genes, proteins, metabolites, and miRNAs

Genes (109): APBB1 ARHGAP35 ATOX1 BACH1 CAND1 CAVIN1 CCND1 CDKN2A CIDEC CLOCK CREB1 CTBP1 CXXC5 E2F1 E2F5 ERG ESR1 ESR2 ETV5 FOXL1 FOXM1 FOXO1 FOXO3 GABPA GATA1 GMNN HDAC1 HDAC2 HDAC6 HIF1A HINT1 HLX HMGA1 HNF1A HNF4A HOXA4 IGHMBP2 IRF2 IRF2BP1 IRF2BPL IRF4 IRF8 KDM1A KDM3A KDM5A KLF15 KLF3 KLF4 LCOR MAPK8IP1 MED1 MITF MLXIPL MMP12 MNX1 MYBL2 MYC MYCL MYCN MYRF NFKBIA NFYB NKX2-2 NR1H2 NR1H4 NR1I2 NR4A1 NRIP1 OGG1 PCBP2 PGR PIAS4 PML POLDIP2 PPARA PPARD PPARGC1A PRDM4 PROX1 RARA RB1 RBL1 RBL2 RXRG SALL2 SIPA1 SMARCA2 SMYD1 SNAI1 SOX1 SOX3 SP1 SREBF1 SREBF2 SRF TCF3 TCF7L2 TFAM THOC1 THRA TOP2B TP53 TP63 TP73 WT1 XBP1 YAP1 ZBTB49 ZNF667
Column: 12864_2021_8166_MOESM16_ESM.xlsx-Sheet1-Upstream_Regulator
Caption: transcripts, proteins and metabolites being the most significant (Fig. 3, Additional files 4 and **16**)  Additional file 16. Gene, Protein, and Metabolite Networks

Genes (1132): A1BG A2M AACS AADAC AARS1 AARS2 AASS ABAT ABCA6 ABCB1 ABCB11 ABCC2 ABCC6 ABCD3 ABHD10 ABHD14B ACAA1 ACAA2 ACACB ACAD10 ACAD11 ACAD8 ACAD9 ACADM ACADS ACADSB ACADVL ACAT1 ACAT2 ACO1 ACO2 ACOT13 ACOX1 ACOX2 ACSF2 ACSL1 ACSL5 ACSM1 ACSM2B ACSM5 ACSS2 ACSS3 ACTA1 ACTN1 ACTN4 ACTR3 ACY1 ADH1B ADH4 ADH5 ADH6 ADHFE1 ADK ADSL ADSS1 AGL AGMAT AGXT AGXT2 AHCY AHNAK AHSA1 AHSG AIFM1 AIMP2 AK2 AK3 AKR1A1 AKR1B1 AKR1C3 AKR1D1 AKR7A2 AKR7L ALAD ALB ALDH16A1 ALDH1A1 ALDH1A3 ALDH1B1 ALDH1L1 ALDH2 ALDH3A2 ALDH4A1 ALDH5A1 ALDH6A1 ALDH7A1 ALDH8A1 ALDH9A1 ALDOA ALDOB ALG5 ALPK3 AMBP AMPD2 ANKFY1 ANP32B ANPEP ANXA2 ANXA4 ANXA5 ANXA6 AOC1 AOX1 AP1B1 AP2A2 AP2B1 APCS APEH APOA1 APOA2 APOB APRT AQP9 ARCN1 ARF1 ARF4 ARF5 ARF6 ARG1 ARHGDIA ARHGDIB ARL6IP5 ARPC4 ARPC5 ARSD ASAH1 ASGR1 ASL ASPDH ASPH ATG3 ATL3 ATP1A1 ATP1B1 ATP2A2 ATP5F1A ATP5F1B ATP5F1C ATP5F1D ATP5F1E ATP5MC2 ATP5ME ATP5MJ ATP5MK ATP5PB ATP5PD ATP5PO ATP6V0A1 ATP6V1B2 ATP6V1E1 AUH B2M BAAT BBOX1 BCAP31 BCO2 BDH1 BDH2 BGN BHMT BHMT2 BKGD BLMH BLVRB BSG BTF3 C1QBP C2 C3 C4B C4BPA C5 C6 C8G C9 CA2 CACYBP CALR CAND1 CANX CAP1 CAPN1 CAPN2 CAPZA1 CAPZB CARS1 CARS2 CAT CBR1 CBR4 CCT2 CCT3 CCT4 CCT5 CCT6A CCT7 CCT8 CD209 CD59 CD9 CDC37 CDC42 CEPT1 CES1 CFH CFL2 CGN CHDH CHMP6 CHPT1 CISD1 CISD2 CISD3 CLIC1 CLIC4 CLPTM1 CLPTM1L CLTC CLTCL1 CLUH CMAS CMBL CMPK1 CNDP2 COL1A1 COL1A2 COL4A2 COL6A1 COL6A2 COL6A3 COMT COMTD1 COPA COPB1 COPB2 COPG1 COPZ1 CORO1A CORO1B COTL1 COX4I1 COX5A COX5B COX6A1 COX7A1 COX7A2 COXFA4 CP CPNE1 CPOX CPPED1 CPS1 CPT1A CPT2 CRAT CRYL1 CRYM CRYZ CSAD CSE1L CST3 CSTB CTH CTNNA1 CTNNB1 CTSA CTSB CTSC CTSD CTSZ CUL1 CUTA CYB5A CYB5R1 CYB5R3 CYC1 CYFIP1 CYP27A1 CYP2B6 CYP2C19 CYP2C8 CYP2D6 CYP2E1 CYP2J2 CYP3A4 CYP3A5 CYP3A7 CYP4A22 CYP4F11 CYP4F3 CYP8B1 D2HGDH DAD1 DARS1 DBT DCN DCTN1 DCXR DDB1 DDC DDOST DDRGK1 DDX1 DDX17 DDX3X DECR1 DECR2 DERL1 DHCR24 DHCR7 DHFR DHRS1 DHRS7 DHRS7B DHTKD1 DHX15 DHX9 DIAPH1 DLAT DLD DLST DMGDH DNAH17 DNPEP DPM1 DPM3 DPP4 DPYD DPYS DPYSL2 DSP DUSP23 DUSP3 DYNC1H1 DYNLL2 DYSF EBP ECH1 ECHDC1 ECHDC2 ECHDC3 ECHS1 ECI1 ECI2 ECPAS EEA1 EEF1A1 EEF1D EEF1G EEF2 EFHD2 EHHADH EIF2B3 EIF3A EIF3B EIF3C EIF3F EIF3J EIF3M EIF4A1 EIF4A2 EIF5A EIF6 ELAVL1 ELMOD2 ELOC EML4 ENO1 ENO3 ENPP1 ENTPD5 EPHX1 EPHX2 EPRS1 ERAP1 ERLIN2 ERP29 ESD ESYT1 ETFA ETFB ETFDH EXOC2 EZR F2 FABP1 FAH FAHD1 FAHD2A FAM162A FASN FAU FBP1 FDX1 FDXR FERMT2 FGA FGB FGG FGGY FH FIS1 FITM2 FKBP2 FLNA FLNB FMO2 FMO3 FN1 FNDC3A FOCAD FSCN1 FTCD FTL GALE GALK1 GALK2 GALM GALT GAMT GANAB GAPDH GATM GBA3 GBE1 GC GCAT GCDH GCHFR GCKR GCLC GCN1 GDI2 GFUS GGCT GGCX GHITM GIMAP4 GK GLDC GLO1 GLOD4 GLOD5 GLRX3 GLUD1 GLUL GLYAT GLYCTK GNAI2 GNB2 GNMT GNPNAT1 GOLT1B GOT1 GOT2 GPAM GPD1 GPHN GPI GPT GPX1 GRHPR GSN GSR GSTA1 GSTA2 GSTK1 GSTM4 GSTM5 GSTO1 GSTP1 GSTZ1 GYS2 H1-0 H1-10 H1-2 H2AJ H2BC5 H3-3B HAAO HACD2 HACD3 HACL1 HACL2 HADH HADHA HADHB HAGH HAL HAO1 HAO2 HBB HDAC6 HDHD3 HDLBP HEBP1 HGD HIBADH HIBCH HINT1 HINT2 HIP1R HM13 HMGB2 HMGCL HMGCS1 HMGCS2 HMSD HNMT HNRNPA1 HNRNPA2B1 HNRNPA3 HNRNPC HNRNPD HNRNPH1 HNRNPH3 HNRNPK HNRNPL HNRNPM HNRNPU HNRNPUL2 HOGA1 HP HP1BP3 HPD HPRT1 HPX HRG HSD11B1 HSD17B10 HSD17B11 HSD17B12 HSD17B13 HSD17B14 HSD17B2 HSD17B4 HSD17B6 HSD17B8 HSD3B2 HSDL2 HSP90AA1 HSP90AB1 HSP90B1 HSPA1A HSPA4 HSPA5 HSPA8 HSPA9 HSPB1 HSPD1 HSPG2 HTATIP2 HYOU1 IARS1 IARS2 IDH1 IDH2 IDI1 IMMT IMPA2 IQGAP1 IQGAP2 ISOC1 ISOC2 ITGB1 ITGB2 ITIH2 ITIH4 ITPA ITPR2 IVD KDELR2 KHK KIF5B KMO KPNA1 KPNB1 KRT10 KRT18 KRT19 KRT7 KTN1 KYNU LAMP1 LAP3 LARS1 LASP1 LCP1 LDHB LDHD LETM1 LGALS4 LGMN LHPP LLGL2 LMAN1 LMAN2 LMNA LMNB1 LONP1 LPCAT3 LRP1 LRPPRC LRRC59 LSS LTA4H LTF LTN1 MACF1 MACROD1 MACROH2A1 MAGT1 MAL2 MAN1A1 MAN2A1 MAN2C1 MAOA MAOB MARS1 MAT1A MAT2A MAT2B MBL2 MCCC1 MCCC2 MDH1 MDH2 MDP1 MGLL MGST1 MGST2 MGST3 MIF MLEC MMAB MMUT MOB4 MOGS MPC2 MPST MRC1 MRPL13 MRPS24 MRPS34 MSH5 MSMO1 MSN MSRA MT-ATP6 MT-ATP8 MT-CO2 MT-CYB MT-ND4 MTARC2 MTCH1 MTHFD1 MTTP MVP MYBBP1A MYH10 MYH11 MYH14 MYH9 MYL12B MYL6B MYO18A MYO1B MYO1C MYO1D NACA NADK2 NAGA NANS NAPRT NAT2 NAXD NAXE NBAS NDRG2 NDUFA12 NDUFA13 NDUFA5 NDUFA6 NDUFA8 NDUFA9 NDUFB10 NDUFB11 NDUFB4 NDUFB7 NDUFB8 NDUFC2 NDUFS1 NDUFS3 NDUFS4 NDUFS7 NDUFS8 NDUFV1 NDUFV2 NHERF1 NIPSNAP1 NIPSNAP3A NIT1 NIT2 NME1 NME2 NMRAL1 NMRK1 NMT1 NNT NPEPPS NPM1 NQO1 NSDHL NSF NUCLEOLIN NUDT12 NUDT16 NUMA1 OAS3 OCIAD1 OCIAD2 OGDH OGN OPLAH ORM1 OSTF1 OTC P4HB PA2G4 PABPC1 PAFAH1B2 PAH PALM3 PAPSS2 PARK7 PBLD PC PCBD1 PCBP1 PCCA PCCB PCK1 PCK2 PCMT1 PCYOX1 PCYT2 PDCD6 PDCD6IP PDIA3 PDIA4 PDIA5 PDIA6 PDLIM5 PDXK PDZK1 PECR PEDS1-UBE2V1 PEPD PEX11B PFAS PFKFB1 PFKL PFN1 PGAM4 PGD PGK1 PGLS PGM1 PGM2 PGRMC2 PHB1 PHB2 PHGDH PHKA2 PHPT1 PIPOX PITPNB PKLR PLEC PLG PLPBP PLS1 PMM2 PMPCA PON1 PON2 PON3 POR PPIA PPIF PPIL3 PPL PPP1CA PPP2R1A PPP4R3A PRDX1 PRDX2 PRDX3 PRDX4 PRDX5 PRDX6 PREP PRKCSH PRKDC PRODH2 PRPF8 PRTFDC1 PRXL2A PSAP PSAT1 PSMA2 PSMA3 PSMA4 PSMA5 PSMA6 PSMA7 PSMB1 PSMB2 PSMB3 PSMB4 PSMB5 PSMB6 PSMB7 PSMB8 PSMC1 PSMC5 PSMD1 PSMD10 PSMD2 PSMD3 PSMD7 PSME1 PSME2 PTBP1 PTGR1 PTGR2 PTGR3 PTRH2 PURA PXMP2 PYGL PYGM PZP QARS1 QDPR QPRT RAB10 RAB11B RAB14 RAB18 RAB1B RAB21 RAB2A RAB5A RAB5C RAB7A RAB9A RAC1 RACK1 RAD23B RAN RAP1B RARS1 RBKS RBP4 RBP5 RCC1 RDH11 RDH16 RDX REEP5 RGN RHOA RIDA RMDN3 ROCK2 RPL10A RPL13A RPL14 RPL15 RPL18A RPL19 RPL23A RPL26 RPL27 RPL27A RPL28 RPL29 RPL30 RPL32 RPL35A RPL36A RPL5 RPL8 RPL9 RPLP0 RPN1 RPN2 RPS11 RPS12 RPS13 RPS14 RPS15 RPS16 RPS19 RPS2 RPS20 RPS23 RPS24 RPS28 RPS29 RPS3 RPS3A RPS4X RPS5 RPS6 RPS8 RPSA RRBP1 RTCB RTN3 RTN4 RUVBL2 S100A8 SACM1L SAR1A SAR1B SARDH SAT2 SC5D SCCPDH SCLY SCN2A SCO1 SCP2 SCRN2 SDC1 SDHB SDSL SEC13 SEC14L2 SEC22B SEC23A SEC24A SEC24B SEC24C SEC31A SEC61A1 SEC61B SELENBP1 SERBP1 SERPINA1 SERPINA3 SERPINB9 SERPING1 SERPINH1 SF3B1 SF3B3 SFPQ SFXN1 SGPL1 SHMT1 SHMT2 SIGMAR1 SLC10A1 SLC22A1 SLC22A7 SLC25A10 SLC25A11 SLC25A13 SLC25A15 SLC25A18 SLC25A20 SLC25A3 SLC25A4 SLC27A2 SLC27A5 SLC2A2 SLC35D1 SLC37A4 SLC38A3 SLC38A4 SLC46A1 SLCO1B1 SLCO1B3 SND1 SNRNP200 SNRPD1 SNRPD2 SNRPD3 SNX1 SNX2 SNX3 SOD2 SORD SPR SPRYD4 SPTAN1 SPTB SPTBN1 SQOR SRPRA SRPRB SRSF4 SRSF7 SSBP1 SSR1 SSR4 ST13 STAB1 STARD10 STAT1 STAT3 STIP1 STOM STT3A STT3B SUB1 SUCLG1 SUCLG2 SULT1E1 SULT2A1 SUOX SURF4 SYNCRIP SYPL1 SYVN1 TALDO1 TAP1 TARS1 TCP1 TECR TF TFR2 TGM2 THNSL1 THOP1 TIMM8A TKFC TKT TLN1 TLN2 TM7SF2 TM9SF2 TM9SF3 TMBIM6 TMCO1 TMED10 TMED2 TMED9 TMEM205 TMEM254 TMEM256 TMEM33 TMT1A TMT1B TNC TNXB TOMM70 TPI1 TPM1 TPM3 TPP2 TPR TRA2B TRAM1 TRIM45 TST TTC36 TTC38 TTPA TTR TUBA1B TUBA4A TUBB TUBB4B TUFM TXNDC17 TXNDC5 TXNL1 TXNRD2 TYMP UBA1 UBA6 UBA7 UBC UBE2M UBR4 UGDH UGGT1 UGP2 UGT2B4 UGT3A1 UPB1 UPF1 UQCR10 UQCRC1 UQCRC2 UQCRFS1 UQCRQ URAD UROC1 USO1 USP5 USP9X UTRN VAPA VAPB VARS1 VASP VAT1 VCL VCP VDAC2 VDAC3 VIM VKORC1 VPS35 VTN VWA8 WDR1 XDH XPO1 XRCC5 XRCC6 XYLB YIPF5 YWHAB YWHAE YWHAG YWHAH YWHAZ
Column: 12864_2021_8166_MOESM6_ESM.xlsx-Sheet1-ID
Caption: samples of the other group. Of the combined 1242 proteins that passed these filters, 12**6**  Additional file 6. Protein List: Proteins passing quality filters with ratios and p-values for HFr versus CON

Paper: PMC8641221
